Paper: PMC3950633
Source: Rummagene, which extracts columns of genes from supplementary tables. Genes are given as human symbols even where the study used another organism, and not in the table's order.

Column: srep04351.nxml--Gene
Caption: The 27 candidate probes consistently appearing in all six lists are shown in **Table 2**  Information on the 27 probes commonly identified in the six listsADMRAPOL1C1orf38C2orf18CSH1CSH2CTRB1DAZLEGFL8F11RFLJ45684FAM83HGDF11GPS2HTRA3IL13ITGA2BN4BP2PPP2R2APRH1RDBPRPS6KB2SMARCA3TSPAN3TUBA3DZNF142ZNF690
Genes (26): ACKR5, APOL1, CSH1, CSH2, CTRB1, DAZL, EGFL8, F11R, GDF11, GPS2, HLTF, HTRA3, IL13, ITGA2B, N4BP2, NELFE, PPP2R2A, PRH1, RPS6KB2, SACK1H, SLC35F6, THEMIS2, TSPAN3, TUBA3D, ZNF142, ZSCAN29
